Paper: PMC10035230
Gene lists read by software from the paper's tables and supplementary files (Rummagene). Names were converted to human gene symbols, whatever the organism studied; row order is not kept.

Column: 13148_2023_Article_1463.nxml--Nearest_Gene
Caption: with fourteen demonstrating associations with cardiovascular outcomes in young adults aged 28 years (Table **3**)  CpGs differentially methylated at birth and associations with adult cardiovascular traits at 28 years, adjusting for study group, sex and ethnicityARID3ASPATA33NCOR2KCNH2WHRNDOCK6SLC9A3R2LINC00598RNA5SP318RAPGEF3FBLN7OATDLG4
Genes (11): DOCK6 KCNH2 SPATA33 ARID3A NHERF2 WHRN NCOR2 FBLN7 OAT RAPGEF3 DLG4
